Paper: PMC8103545
Gene lists read by software from the paper's tables and supplementary files (Rummagene). Names were converted to human gene symbols, whatever the organism studied; row order is not kept.

Column: Table_1.docx-0-ID
Caption: coefficient of gene from the Cox proportional hazards regression analysis. As is shown in **Supplementary Table 1**  Click here for additional data file
Genes (11): IFNG LTB4R2 NOD2 PDIA2 IRF9 HCST KIR2DL4 FCGR2B TUBB3 UCN ULBP2
